Paper: PMC8202085
Source: Rummagene, which extracts columns of genes from supplementary tables. Genes are given as human symbols even where the study used another organism, and not in the table's order.

Column: fimmu-12-679424.nxml--Antibody
Caption: of every slide was performed for 16 h at 4°C, details are shown in **Table 2**  Antibodies used in this studysLeAsLeXLeXLeYCD31Cy2Cy3FUT4ST3GAL3ST3GAL4ST3GAL6NEU1
Genes (6): FUT4 NEU1 PECAM1 ST3GAL3 ST3GAL4 ST3GAL6
